Gene lists read by software from the paper's tables and supplementary files (Rummagene). Names were converted to human gene symbols, whatever the organism studied; row order is not kept.

Genes (223): PSME3, NLRC5, PTP4A1, EIF4G1, AHCYL1, COLEC12, XAF1, ABCC1, SGPL1, CLEC16A, ERAP1, ICOSLG, IQGAP2, SLC7A11, NOTCH2, CSNK2A2, FAF1, RBPJ, ABCF3, SLC43A3, ARHGDIA, IL17RA, CSF2RA, MED12, ZNFX1, DOCK2, RAN, A2M, TRIM38, TRIM11, HRH1, BCAT2, RBBP6, NAA60, KMT2E, SLC37A4, SRSF10, SLC2A5, PIK3R4, FOXO4, MRC1, BZW1, IQGAP1, ADGRE1, C1QL2, FKBP15, MTREX, CD86, IRF5, GIMAP4, RXRA, RBBP4, SDS, EEA1, PTPN23, ATP6AP1, IST1, METAP2, DDX41, CPM, TAPBP, ATF6, MYH9, LTA4H, UGCG, SLC36A1, SLC12A6, TREM2, IRF8, SLC38A6, SULF2, ADO, PLEK, NLRP3, CEP350, H6PD, PICALM, SNRNP200, AHR, ARHGAP35, CRLF2, PTPN12, STOM, MFSD1, NKRF, ITGA4, PGM3, ACVR1, DHRS3, BAP1, ABCF1, CNNM4, OSTM1, KIF5B, ITGAX, MTR, UGDH, NONO, SF3A1, LYST, IRF4, TNS1, CASP7, MTHFD1, TRIM68, ABCA3, ATP6V1E1, SORBS3, DMXL1, NNT, AP2A2, SLC6A6, USP34, ASH1L, MTHFR, ZFYVE26, SLC38A2, NFKB2, ELF4, TEP1, NRP2, ITIH5, SERINC3, ADORA2B, ANKRD17, CHD8, KPNB1, ABCE1, RDH11, TVP23B, MTPN, ALCAM, ABCA1, CIITA, SLC27A1, ERAP2, SLC7A5, MICAL2, OLA1, CHD4, YY1, PLEKHO1, ELF1, FGF10, RIT1, ANTXR2, MCL1, ATP7A, BCAT1, TM9SF2, MARCO, WASHC5, TRIM21, RHOQ, RPAP3, SLC2A1, RNF13, OGDH, TRIM8, AHCTF1, SLC39A14, ZFYVE16, SLC12A7, SEPHS1, PSMA2, PLXNC1, LRP1, TRIM13, THRAP3, CYBRD1, EDEM3, SIGLEC12, C3AR1, LTBR, CTSC, MED13L, SREBF2, RETSAT, TCIRG1, TLN1, MAN2B1, IKZF1, H3-3B, GNA15, GCN1, UBR4, IFIT2, ADGRE3, MRC2, METAP1, UBR5, WDR1, CLEC4E, CSF1R, TAF1, ATP13A3, S100A13, MED14, SLC2A3, BRD4, DMXL2, SMC1A, NKTR, SRPRA, ANXA11, VKORC1L1, TRIM25, ARHGAP31, UBASH3B, XPNPEP1, CHD1, SLC16A5, ARHGAP45, DOCK1, SLC16A6, PTPN6, SLC27A4, NCKAP1L, UTRN, CYLD, RANBP2, TNFSF15, CD84
Column: 12864_2017_4009_MOESM4_ESM.xlsx-Sheet1-Pig_Sequence
Caption: ORF length comparison to the corresponding human mRNA. Data are presented in Additional file **4**  5′, ORF and 3′ end comparison of porcine and human mRNAs. 5′, ORF and 3′ end comparison of porcine and human mRNAs (XLSX 66 kb)

Genes (1210): HTRA4, DYM, PPFIA2, CEP250, MYL6B, AKR1E2, SNN, ACOT12, MED13L, IGF2, DNAJB1, DLK1, RXFP3, SKAP2, SQOR, MSH6, INHBC, PPP1R2, CCP110, GINS1, MBP, PUS3, ZNF236, FADD, MYD88, NT5DC3, PRKAG2, CPEB4, TASP1, KITLG, JUN, ELAC2, CUL4B, UBL3, MIS18BP1, TNFRSF10A, TAX1BP3, PRRX1, ATF6, MAP3K7, GUCY1B1, ST6GALNAC2, SMC2, NLRP13, QTRT2, NPTN, CSF1R, C1QB, THRAP3, PLCB2, SNX1, DIAPH3, ATL3, SRP14, AKR1C4, LARP7, NES, FMNL3, NAA35, SIRPD, GCAT, GPR174, RAB40C, KCTD12, BMP2, SLC7A1, CHRNE, CD9, NLRP5, FANCL, C1RL, RHOBTB2, DNAH12, TREML1, PIP5K1B, NECTIN1, TNFRSF10B, CSNK1G1, FBN2, SLC6A7, THY1, KLF5, RAD17, SNX29, IVNS1ABP, MAP7D1, MEPCE, EEPD1, SLC7A2, AGRN, SLC26A3, FGD3, GOLM2, TBC1D1, OCLN, RBP7, FASTKD4, TAP2, CRCP, PTPN23, CCR3, MYOF, AQP8, SPAST, BNC2, ENPP4, DEFB109B, GPR158, GTPBP4, SIGLEC5, KIR2DL1, PSMB9, FGG, EBF2, SAMHD1, RELA, CD180, ATP2B1, PDZK1, SLC4A11, MICALL1, USP9Y, DFFB, GYPC, PPBP, THYN1, KEAP1, AHCYL1, ISX, SLCO2B1, C5, TBCK, PDE8A, ABCA8, APC, HK1, ASCC3, BCL6, EXO5, CMA1, KLF16, HGSNAT, RIPOR1, GLUD1, NMUR1, FOXP2, PIGR, PRDM2, GTF2E1, SEPHS1, SLC20A2, TMPRSS3, PTPRJ, PIGS, PNPT1, PIP5K1C, STEAP1, MOG, NR3C2, DTNB, RASAL3, ITIH5, MDN1, TRPV3, MEOX2, LRP1B, STK39, PCDHB6, SMOC2, TNFAIP6, KDM4D, ARL3, ASTN1, ZNF200, HEPHL1, PPFIBP2, THRSP, HSPA8, ADAMDEC1, H3-3A, REV3L, LTAP1, COL16A1, COL28A1, KDR, BCL2L11, LDHB, CXCL8, SLC3A2, DBP, DEFB129, SLC6A17, FGA, OAS1, ZNF518B, CEBPB, NEUROG1, R3HDM2, TUBAL3, STAT5A, CABIN1, TCF25, NUCLEOLIN, ZNF687, CTTNBP2, THNSL2, STRA6, EOMES, ZNFX1, NXPH4, YARS2, ZMIZ1, NUP54, STK4, SST, VPS54, ERBB2, TTF2, CD300LF, OPHN1, MASP2, TRIM5, TTLL12, LIFR, ARHGAP9, ZSCAN16, SYNE1, FKBP15, BMAL1, ORM1, ACTN1, PTPN3, ATP6V1G1, ABCA6, SCFD2, SOS1, BHMT, ABI3BP, GPRC5D, ZFYVE9, SEC22B, TPM3, PF4, CPT1A, NMUR2, NOP14, SNCG, SLC25A6, COL1A1, ZNF33B, VAX1, LRBA, FAM13A, PAQR7, GNAQ, ZFP36, AKAP13, IDI1, PEX10, ZYX, SLC31A1, GTPBP2, APAF1, FSCN1, VEGFC, IL6R, SLC18A2, NGFR, LRP1, CCR2, MANBA, BICD2, CFLAR, SP3, APOBEC2, CLK2, NAB2, SLC12A6, DDX19A, RPL12, GPR65, GSR, EPPIN, NECTIN4, TAS2R20, TSPO2, NCOA2, DYNC1I1, ERBB3, SLIT3, CLPX, CLNK, GOLGA1, NAE1, CDK9, ASB2, MEFV, SLA, CAP1, CHORDC1, SPG21, ZNF800, TNC, HDAC9, STAT1, SLC22A4, COXFA4L2, HSPB1, MYOCD, APOB, SPATS2, PARP4, GABBR1, ADAM17, BDH1, ST7, TPO, PRELID3B, ARHGAP21, COL26A1, HNRNPA2B1, ZEB2, INPP5D, AFP, SEC61A1, SI, AFG2A, DEFB108B, PSMD3, GCA, ZNF516, SCARB1, CAMK2A, PAX3, RELT, STRIP1, PAG1, ZNF341, IFNAR1, TARS1, ANKRD33B, SEBOX, SLC35D1, NUDCD1, FBXO33, CSF3, IL22, TJP1, HOXA13, ATM, RNF115, NCKAP1L, SLC2A8, DENND2D, GABRB1, HP, ATP2B2, BNIP2, MYH14, SEMA3A, LARS1, GBP6, SLC9C1, GMPS, CELF2, SLC30A6, UGCG, SLC35B1, SLC26A11, VEGFA, SLC22A13, ZBTB26, LAMC2, MYOM2, LBX1, COL5A1, BTNL2, CDK5RAP2, PPP3R1, LRRC8D, TET1, UBAP2L, C10orf120, CLEC1B, MACO1, PPP4R2, TUBGCP5, CTSG, FBN1, SERINC1, RIGI, DOK2, BAG4, RFTN2, CSE1L, LGMN, IL36R, CD58, CYP1B1, DNMT3A, EXOC6B, MYB, GBX2, IARS2, KIAA0930, PSMB8, DTX3, SDCCAG8, SLC22A1, THUMPD3, UBN1, ZBED6, IL6, KLHL22, KDM4B, CLCN7, FNIP1, ABCA9, TMEM131L, ARFGAP2, THADA, VPS41, UGGT1, FNDC3B, DEFB105A, TNFRSF18, PLXDC2, SLBP, CCAR1, NRN1, UBAP1, PDGFRB, EPAS1, ABCD3, OBSCN, BDH2, UPF2, NTRK2, MMUT, UTP23, CD96, ILDR2, NOP56, IL24, STAM, NRG1, OSBPL1A, NOC2L, ADAMTS19, EIF2AK2, CNGA1, NRF1, EEFSEC, SMYD3, PKLR, NXPE2, SMPDL3A, GHRH, FYRD1, VSIG4, B2M, ATP6V0A1, NCOR1, RNF213, WNT8A, HOXA9, TMPRSS15, DCLRE1A, PLD3, IPO11, HIPK1, CBX5, BBX, TREM2, FGF7, PGR, EVI5, C6, IKZF1, SACS, C11orf86, FOXF2, ADAM15, ABT1, KPNA3, MTCH2, FGF8, ABCC6, APOA1, TTC17, NFIA, ABCG2, ALX3, ANO10, ZKSCAN2, ABCC1, PERP, BMP3, MFSD12, SLC6A6, WDR37, SLC10A6, PHIP, GPBP1, RALGAPA2, FGD1, IPO13, SMCHD1, TTC7B, VIL1, STK24, ORMDL3, PIK3R1, CLDN7, GZMH, NADSYN1, GALNT7, DEXI, TRAF7, TPCN1, FOCAD, RERE, ADAM10, ARL4C, IARS1, RPL31, MITF, SAA2, DEFB107A, FILIP1L, PRICKLE4, SLC22A2, MRPL12, SCAP, GOLGA3, ABCC10, DHX9, SLC4A8, SARM1, ATP1B1, FABP3, SCGB1A1, TUBGCP4, PLEKHA5, USP24, F13A1, NDEL1, MYBL1, LPP, ATP2B4, ACOX1, ZNF142, ACSL5, ADSS2, GRIN3A, TMPRSS13, TIAM1, AQR, CDH18, SLC35D3, VSIG1, TSPAN7, CHRNA1, CRHR1, PCLAF, ANAPC4, MYO5C, PGM2, STXBP5, DYRK1A, ACSS3, TTR, TOPBP1, PRAG1, BCS1L, SYCE3, PDX1, COMMD6, FKBP3, HNRNPR, S100A6, SULF2, RPGR, ADAMTSL3, CYP26A1, PTPRD, TTN, ATP8B2, PRKACB, ADAMTS1, ZC3H3, PPIB, ADCY8, DLG1, EPG5, NBAS, HTR4, CCNT1, CEP350, CALML4, ARHGAP32, ADGRE1, CSF1, RNF103, SLC2A13, RYR1, ATP6V1B2, CD14, PLXNA2, SLC25A14, CADM1, FAM25A, LTBP1, NOTCH2, ABCA1, ALDH1A2, KHDRBS1, ACYP2, NFKB1, ACOD1, HTR1E, CDH13, REXO1, ABCC9, NFATC1, TRAF4, FASN, CAPZA2, PTER, EPHB3, CIC, DSC2, COL15A1, HDC, BTN1A1, CCDC97, ACAD9, MICU2, ETHE1, CCDC91, TSPAN11, NOBOX, TRIM34, TSGA10, AFAP1, RPRM, DERL1, SLC25A27, DNAJC2, TLR4, PROK1, NR2F1, SLC16A13, IL2RA, GAA, ZNF251, PDPR, USP39, YIPF6, SMC1A, DISP1, PHKA1, FCAR, IFI44L, TRIM45, DCAF1, STAG1, TRIM25, MAD1L1, MRTFB, VPS37A, ITGAV, GRIN2C, ANK1, LONP1, CAND1, ZKSCAN5, SEL1L3, RBBP8, PPP2R3A, TRIM23, PHB1, SUN1, ZNF664, CXCL6, PRKAA1, XPO5, DRD1, UQCRC2, ASCC2, MTMR12, NLRP7, GAS2, ARG1, SUPT6H, ATG5, SLC23A2, CLDN1, GUCA2A, IREB2, PCDHB4, TJAP1, PON2, KDM4C, GLUL, FAM53C, IL26, ABCA13, ANKRD11, HACD1, COL27A1, PAH, HERC4, PLEKHO1, QPCT, CMTR1, TFF3, BLM, MCF2L, CYB5R4, HIPK2, SCTR, PHACTR2, BIVM, SLC38A1, SLC25A12, STAT6, PSMF1, HAX1, LARS2, NUP107, DRD3, UCHL5, RC3H2, GHDC, ALKBH4, LRRC59, NEK6, TNN, RGN, FRMD4B, RFTN1, PPARA, CYB5R5, FOXN1, CDKN3, CCNT2, WASHC4, AAMP, RAB11FIP5, TSFM, DUS3L, TOMM40, XCL1, CYP7B1, DAG1, NACAD, DDX27, SLIT2, VSX2, TIGIT, UBE2D3, VPS26B, DIS3L2, STK10, RNF185, GABARAP, CREB1, MX1, NEDD4L, CLSTN1, KYNU, CALCB, SLC22A16, B3GNT7, CXCL3, FAM149B1, ARRDC3, ENPP3, FAM120C, FAT4, ZNF407, OCSTAMP, SLC35C1, SLC25A51, MAST4, CCT6A, KCNAB2, EDIL3, IGLL5, NGF, SFXN5, PIGV, C3, MAP3K8, CDX1, AADAC, ALPI, ADAM9, TECPR2, DCTN2, SCLT1, DDX23, UFD1, PSMD5, NUP50, SMAD2, MASP1, GZMA, GSTT1, PIGZ, ZSWIM7, TREM1, ADAMTSL5, AGFG1, SEH1L, AHR, LIPC, SAXO6, CDC42EP3, RNF20, ARHGAP22, SLC2A10, BTK, BTD, TNFRSF11B, MICB, UBR5, ARHGAP10, PON1, DHRS9, INTS1, TSC1, HERC1, FRYL, POLR1H, ARHGEF1, USP32, PAF1, SMOX, TNFRSF25, KLF8, GON4L, SLC13A3, DLC1, B3GNT2, PATZ1, SIM1, GABARAPL1, DENND1C, MAP3K13, ABCA12, RNF169, CDKN1A, TMED3, SPART, PRLHR, FOXQ1, RMC1, TRO, HTR1D, PDE4DIP, IL31, SLC2A7, SLC2A5, CTCF, NOX5, TRIM33, RBM25, SLC5A2, HSD17B7, MARCKSL1, MTTP, CTSF, LRP5, S100A11, SLC35D2, CAPZA1, TFAP2B, TAAR8, ITFG1, SUV39H2, SIRPA, BTAF1, ADRA1A, LAIR1, CABP7, GABRB3, TLR2, HMG20A, CD28, IL2RB, KLHL7, ITPR1, SEPSECS, TRPS1, MUC16, HMGB2, C2CD4B, ADGRE2, KRT82, CDC50A, MCM9, GALNS, MEIS1, INPP4A, BIRC3, ESYT3, PGK1, SLC2A1, REST, CS, SLC5A10, ICOS, DEFB1, DNM1L, RBM33, ZNF2, PELP1, ASNSD1, SLC2A4, PSMD1, DEF6, APOL3, BMP4, COL1A2, GRIK5, KLHDC10, TXNDC16, GALP, KIDINS220, IFITM5, COL8A1, GMFB, NEDD9, ABCD4, DPP3, ICAM1, XPO1, LENG8, MSH2, CA11, TIFA, KPNA6, USP9X, NPC1L1, TDRD3, ATP1A3, GUCY2C, EMILIN2, ATP13A2, MCTP2, GRM5, ABCF1, MST1, LRATD1, NOL4L, BIN2, KLHL13, TMEM41B, RUNX1, HDAC10, PLA2G4B, OXR1, GSTO1, PFKFB1, DDX19B, ICAM4, RPN2, FIG4, CUL3, IL10RA, LTA4H, IL7, ACADVL, TRIB1, SLC45A2, ALS2, SLC16A10, SLC30A5, ORC6, MDH1, SETD5, NDUFA6, COL4A4, MOGS, PPIF, ENY2, RASGRP1, LIMA1, CEP57, ITIH4, MTMR8, DNAH7, ZSCAN21, SLC38A2, CA5B, IFNA13, STK36, NFYA, HTRA2, TTC3, PARN, SF3A1, IGF2R, SMAD5, CAVIN2, FICD, TEK, DRC1, SPDL1, H1-0, MEIS2, ZFYVE16, GZMK, CST7, SLC26A5, ZNF639, EIF5, DOCK4, MTA3, ADIRF, CYTH1, SLC10A1, VPS13C, IGF1R, AK4, PPP4R1, GOLGA2, TUBA1B, SLC24A3, ACAD10, KLF10, ANHX, ZC3H10, NDFIP1, KANK1, ALS2CL, FBXO11, MEX3C, CYP26C1, CEP112, ASPH, HOXA10, COL4A3, CAB39, PLEKHA2, DDX24, WNT11, STK17A, PROS1, EHBP1L1, MAPKBP1, DBNDD2, HOXC5, ADAP1, ZFAND5, CUBN, CREBBP, ATP11C, NAGA, TXNDC11, CD2AP, MMP14, IKBKE, TSPAN6, RASSF4, SLC6A20, PCDHB5, RNF39, SLC13A4, PRKDC, COLEC10, SLC13A2, TNFSF12, BCAR3, SHARPIN, PITPNA, JAM2, IFNLR1, RPA1, SLC39A7, CPB1, TULP4, OARD1, SMG1, MGA, IRS1, TRIM6, EFR3A, AVPR1A, TNIP3, CKB, PCDHB15, TMEM87B, ACP1, POLR1F, CDC25A, ATRX, MARVELD2, SMURF1, ADAM23, ZUP1, CLN6, IL1R2, SLC17A1, RAD21, SLC35A4, EFNA4, APEH, ATXN7L3B, WDR70, GRIK1, PI4K2B, METTL16, RAP1B, POU4F2, PSEN1, SPTLC1, ITGAM, AP3B1, NOL11, POLR3B, PPFIA4, SLC40A1, NDUFC2, CEACAM1, TSPAN19, NEBL, MRC1, TET2, GPR137C, DYNC1H1, FGF16, KDM2B, USP34, CD4, CCS, BABAM2, ANKRD52, UTRN, DCPH1, BCL10, DCAF12, TLE3, NRP2, WAPL, HIF1A, BMAL2, JMJD7, PPP1R11, TRAF1, SLC10A2, SLC16A2, MAP2K1, FNTB, PIAS1, NCAM2, C2orf68, IDH3B, UHRF2, WBP11, PHF6, MED24, SLC9B2, NCR1, TIE1, SP1, EMX2, FHL3, PC, DVL2, DOCK10, SOX10, TTC27, MYOZ2, TAOK1, TAP1, PLTP, RXFP2, POU2AF1, HIF1AN, HMCES, ERAP2, PIP4K2C, ATP5MF, PAQR8, CPSF2, NEURL4, PLRG1, SLC16A11, CYP4V2, IGFBP5, CATSPER1, FBXW7, MAP3K5, ATP11B, TMLHE, SLC49A4, GABBR2, ATXN1L, LOXL3, KIF22, ZNF644, GKN2, CD36, FUT2, LGALS3, PKNOX2, FOXB1
Column: 12864_2017_4009_MOESM2_ESM.xlsx-Sheet1-Gene
Caption: We randomly chose **2**  Artifactually duplicated genes in Ensembl build 10.2. Gene names, Ensembl and NCBI loci numbers and NCBI genome build 10.2 coordinates of artifactually duplicated genes (XLSX 282 kb)

Genes (60): MYCBP2, UBR4, DNAH12, HERC1, PKD1, COL6A3, AKAP9, KMT2C, VPS13C, OBSCN, MDN1, VPS13A, DNHD1, FAT2, CEP350, CUBN, KMT2D, LYST, SPEN, LRP1B, ANK2, ZFHX4, FAT1, FRY, DYNC1H1, HECTD4, RYR2, ZNF469, ABCA13, KMT2A, MACF1, CELSR1, APOB, MUC6, SMG1, USP34, RNF213, DMD, PRKDC, DNAH8, HERC2, SYNE1, FAT3, SYNE2, VPS13B, SACS, MUC4, UTRN, LRP1, ZFHX3, FAT4, BIRC6, ANK3, RYR3, VPS13D, WDFY3, HMCN1, HUWE1, RYR1, TTN
Column: 12864_2017_Article_4009.nxml--Protein
Caption: of the corresponding 5′ and 3′ ends (each) of the human sequence (Additional file **4**)  Extensive Gene Fragmentation/Truncation Frequently Occurs Among Proteins of Extreme SizeTTNSYNE1OBSCNMACF1SYNE2MUC6MDN1KMT2DHMCN1RNF213UBR4RYR1FAT4RYR2KMT2CRYR3BIRC6HERC1HERC2DNHD1DNAH8MYCBP2DYNC1H1LRP1BFAT1APOBFAT3LRP1ABCA13SACSANK3HUWE1VPS13DFAT2PKD1HECTD4PRKDCANK2VPS13BKMT2ADNAH12AKAP9LYSTMUC4ZNF469VPS13CZFHX3DMDSMG1SPENCUBNZFHX4WDFY3USP34UTRNCOL6A3VPS13ACEP350CELSR1FRY

Genes (998): DYNC2LI1, PLCXD1, IFNL1, LYPD2, PNPLA5, BIK, DLX5, MGST1, SNX22, IL11, TAS1R2, LSM4, HILPDA, NCR3LG1, ANO8, CPA3, ZFP90, LIPJ, OR2AP1, CHEK2, ZC3H7B, NRN1L, ZNF551, PLXDC2, PDXP, IDUA, CHRNA4, KRT80, MFN1, TOB2, UBE2M, DEFB112, MRPL58, CNTN2, GMEB2, DUXA, H4C1, LBR, MYDGF, EMD, CTSE, MOB2, ZC3H12A, P2RY2, MRAP, IL40, CLEC9A, PKNOX1, TERB1, NFAM1, ZNF419, CCDC117, RFNG, SPTBN4, SERPINB12, FCGR2A, ARTN, RO60, CCDC106, ABO, PCYT2, TCEA2, MVD, ZNF835, TAS2R20, PRR23B, ZNF407, TNFRSF13B, FOXI3, PRPH2, CAPN10, SLC27A5, ARRDC1, EPN1, CD7, TIPE1, CLEC4D, PAX7, TIGD1, JRK, DIDO1, GTF3C2, PHF5A, RNF212, SNAI1, RPAIN, PDCD1, PYCR3, MAP2K3, NEUROD6, TMEM190, ISL2, TMEM69, LMOD1, MRGPRG, KLK7, CMTM2, GADD45A, FUT7, IRX2, KIAA0319L, ZDHHC11, AKAIN1, ARC, SLC7A6, FOSB, RTN4RL2, DDX5, KLK11, TIGD2, LSP1, IL23A, KCNQ1, UCKL1, HEATR3, DEFB108B, FZD2, L3MBTL4, NODAL, SERPINB11, CHMP7, UPF1, SHMT1, MTG2, PTCH2, MRM2, CTDSP1, HSPA1L, ZNF559, AFMID, GPR157, CMC2, SULT1E1, DTYMK, PCDHGA11, SNX4, CARD11, MTPN, DEFB105A, ZNF592, AQP12B, ADIPOQ, NATD1, WDR44, ATAD5, TEX22, IFITM2, MED22, TNFRSF13C, GPR78, NUP88, DEFB136, RTEL1, TSR1, SHC2, BTLA, DDAH2, CLEC4E, PLD6, HRH3, PRR7, DAP, COL6A6, GARIN5B, TSPAN10, ERG28, SPMIP2, EPPK1, TMEM150B, CCDC184, NRBP2, IL37, OSBPL2, RGS19, OVOL2, ZNF219, CES2, COL24A1, RNF112, SHISA8, SLC17A2, THOC5, APOC1, ZBTB46, MS4A10, TSNARE1, PIGW, ARL8A, P2RY8, AURKC, IL36A, CLBA1, SAPCD2, KCNQ2, SLC34A1, SLX1A, COL9A3, CDH5, KLHL11, CMTM4, LYNX1, ZP1, GPR135, CSRNP2, LRRC3, IL38, BIRC5, CBLN1, BEND7, CD320, AIRIM, MUC12, KLK12, SIVA1, DOK3, IMPG2, UAP1L1, TAS2R46, WDR1, PCDHGC3, IFNGR2, EIF3C, RNASE2, ZNF347, MCRIP1, CDR2, MVB12A, SYNPO, NKAIN4, FZD1, ZNF564, POU2F2, GIPC3, LTK, ADRM1, TBXT, CHP2, TOM1L2, MBD4, LASP1, LY6K, TRAPPC6A, FLII, CELA3B, LKAAEAR1, SURF2, PURB, ZNF470, OR10P1, HS3ST6, CARD9, PDE6B, ZFP41, CNEP1R1, NPB, ZMYND19, RBMXL2, CRIP1, TSPAN8, MOAP1, PPP4C, CBS, GPX1, ZNF461, USP29, HOXD11, DCANP1, IL36RN, MMP26, RAI1, ZNF512B, TAS2R16, SHKBP1, TDRP, ABCA2, TTL, ATP5F1C, PTGDS, RPLP0, DUSP22, POU6F2, CD52, KLF14, MYT1, CDC50A, ZNF853, SLA2, CLDN9, CREBL2, IGK, TSSC4, CHD9, CTU2, FAM53A, CASKIN2, POLRMT, FCGR3B, SLCO4A1, FNIP2, GABRG3, ZBTB14, WFDC5, MS4A18, KIN, PCDHB10, KCNJ12, MYORG, OPA3, MCM6, ACOT11, TPRN, FAAP20, RNF186, SMG1, SSNA1, BPGM, CD163, TMEM235, TRIM56, GPNMB, MYO15A, DGCR6, PACS2, BRD9, ALDOA, FOXD2, DBX2, APPL1, CAVIN1, TK2, TOM1, C3orf38, ASPSCR1, ASB14, IGL, CD74, ABHD16B, PGK2, MRGPRD, STK11IP, ZNF446, ZNF483, TMEM200C, MANEAL, ZNF469, ALYREF, INHBB, HBP1, HMGN1, SLC39A10, BTN3A2, GPR35, SLC43A3, MRPL37, MYOCD, KLK6, SLC48A1, ZNF140, IRX5, CYP8B1, CD99, FRAT1, TRIML2, KLK8, SERPINB6, ZNF304, LY6E, LY6H, DEFB130A, DNAJC5, FOXC1, SYNGR2, OBP2B, FOXD3, CD160, YTHDF3, FOXD1, HSPA6, IQCN, FBXL2, GSG1, ZNF3, GP9, TMEM94, LETMD1, IRX1, ARHGDIA, BRSK2, YRDC, COX6B2, DDX41, DCXR, FZD8, FGFRL1, HSFY1, DPH2, FDCSP, DEPDC1, NPVF, NIPA1, LRRC55, NLRP14, ANGPTL8, KCNMB4, ADH6, MPRIP, KRTAP5-1, ZIM2, DPH7, BIRC7, ERLN, CD300A, TAS2R38, CBFB, POLG2, GCM2, TSEN54, SPSB1, SECTM1, PSD4, SINHCAF, XG, ZNF319, SNX8, PRSS38, CRYBA2, PCMTD2, PCDHB16, TANGO6, APOLD1, BEAN1, LYG1, ADAMTS17, DHX33, SLC25A10, SLC7A6OS, ZNHIT1, MZF1, KLHDC1, UCMA, WAS, EDA2R, NEUROG2, CFDP1, TGIF2, SLC34A3, POFUT3, MTRES1, GRK6, DLX6, UFSP1, LATS2, HMG20B, NANOGNB, SLC6A16, ZNF17, CKLF, RAC3, EIF3B, BST2, EEPD1, ARFGAP1, RTN2, IWS1, NUPR1, MMP21, SOX8, GPR88, SNAI3, NKPD1, NAT16, PDHA2, TMEM161A, EPHA10, ZNF593, STKLD1, GPS1, SPACA7, SLURP1, IFNAR1, CALHM3, ARF3, TAS2R10, LIPT1, ARFRP1, DLX4, SLC11A2, ZNF554, MFAP4, DDA1, LSM10, FLCN, MALSU1, TNFAIP2, DENND6B, CLIC1, IL36B, GBGT1, GNE, IL10RB, PGPEP1, REN, TNNI2, GDF15, MPIG6B, TMIGD3, CHTF8, RSBN1L, PLVAP, TMT1B, ZBTB42, ENTPD2, SUGP1, DHRSX, RPL10, GNB1, GJC3, LY6G6D, CYBA, GSTM1, MCM7, MYH4, PTX4, NAPRT, MANSC1, EFNB1, TMPPE, PIGG, PABPC4L, CDCA8, NADK, MICAL2, GTPBP3, CLEC4A, SMIM3, CENPN, FABP9, ATPSCKMT, FEV, SLC20A1, E2F2, ADGRB1, ITPRIPL1, TAS2R42, JRKL, ALPK3, KCTD21, C2orf15, MT4, MT1E, C1orf216, ZAR1L, DAPK3, SUMO4, RSPO1, FLG, PLA2G2E, SP5, FMN1, SEC16A, PSCA, SLC38A8, SERPINB4, GID4, COPS6, RPL41, IRF4, TPD52L2, YY1, SMIM17, MAPK13, TRIM28, SAMD10, TRPM5, ALX4, ATP6AP1, NDST1, SPATA12, GPR148, C2CD4C, MIS12, PIEZO1, MILR1, GIMAP5, NSMF, MTA1, PPP2R3B, PPM1N, UTS2R, RXRA, THEM6, ANKRD63, MMP28, GML, ZNF683, HAPLN4, KLK5, GLOD5, GDF6, MRLN, SFRP4, ZBED1, TMC6, STMP1, EPN2, MYADML2, IL1RN, YBEY, TRIM38, SKI, TMT1A, TMEM210, GRAP, PPP1R27, H6PD, RNPEP, NTSR1, PLXNB2, PLAAT4, SLC5A11, N4BP2L1, KRT7, COL20A1, SLC26A9, NCAN, PCDH18, LY6G6F, BLOC1S3, SPATA2, SHBG, ING5, MRPL23, ZNF772, ARHGEF4, PKD1L3, GSN, KLHL27, S100A13, KRTAP12-1, ZNF324, IL3RA, CLEC2L, ZMYM1, ABCA13, MSX2, NLRP2, KLF2, EDN2, ASMT, MUC5B, ASCL2, TRAPPC10, C1QBP, HAAO, CEACAM21, RNF166, TTN, MPV17, MAPK11, RPS14, TMEM11, RPGRIP1L, HAS3, SLC25A42, ECT2, NIPA2, UCN, PMPCA, HPCAL1, ZBTB45, PHF3, FDX1, ZNF296, RFX6, TMC8, SOX18, ARHGAP19, NKD2, TRIML1, EMP1, PPDPF, CCDC174, NUP58, SLF2, IFI6, FAM220A, FOXG1, MBLAC1, CER1, USP22, PAWR, SLC2A9, DDIT4, ZNF654, LY6D, ESRP2, PBRM1, FABP12, CYP11B2, KLK10, JUND, SLC17A3, HOXC9, HNF4G, RDH13, NLRP10, TFAP2E, PSMB2, PLEC, SPTBN1, SLC22A31, PTP4A3, GABRR3, PLA2G2A, SLC17A9, TAS2R7, DERL2, NOD2, SHISA4, C1S, PRAC2, ZNF574, PCDHB3, DEFB135, IL32, ZFPM1, MRPL57, TIFAB, AKT1, KRT86, MLLT6, SLC43A1, FLNA, P4HB, TMEM35B, PITX1, SLC12A3, CIAO2A, ZNF331, MIEF2, UBE2D1, RTP4, JDP2, HIGD1C, ZC3H18, FOXF1, NEUROG3, TSPAN15, SLC2A4RG, ITGA7, FAM194C, PTK6, NMS, KLK13, CHRM2, CRK, CETP, TIGD4, ABCC11, ATP6V0B, ABHD8, SERPINB13, DEFB109B, MAFG, DCAF16, CGGBP1, OR1M1, ABCA10, ST3GAL6, CFHR2, MLYCD, GPIHBP1, TAF6, ZNF837, TBXA2R, SLC25A51, TRIP13, CACNA1B, GCGR, PCNT, TMEM97, SPON2, DEFB131A, GDNF, YTHDF1, AKAP1, TACR1, YPEL2, SPIB, TMEM60, TRIM54, LLGL2, NOTCH1, DHRS7B, MRGPRF, DUSP8, RIOX2, GYG2, PSMC4, AKAP17A, DEFB127, OSGIN1, BHLHE23, TRIM16, MUC7, MRPL41, ZMYM6, FOXO6, FIMP1, LTBP4, PFN3, WNT6, CMTM1, AMELY, SPESP1, GSTA2, MTNR1A, CCL26, NECAB2, GLRX2, CNPY4, GRINA, CMTM3, IL36G, AP4M1, EIF3F, INSIG2, SIGLEC8, UVSSA, OXLD1, BMF, CRCP, INTS15, SPTBN2, TGIF2LX, CLIC3, ELAVL4, KRTAP16-1, HGS, NOTUM, HIVEP3, DHRS12, ZNF639, NOL7, SURF1, MIS18A, PIGK, KMT5C, LPL, ATP11A, CRIP2, LRRC25, SLC7A5, SLC38A7, TBX6, MRPL34, ATG4B, BOLA2, TCF20, ASCL1, URB1, LHX3, PAPSS1, CAMTA1, NCDN, CRYAA, FGF22, TM6SF2, STMN3, PSMB10, ZNF550, TNFRSF6B, PXN, MTMR6, B9D1, CLDN2, NAIP, CTBP1, ZNF699, TSPAN32, TK1, LRRC26, ZNF783, LY6G6C, SRR, FABP4, PHOX2B, WDFY2, KANK2, PNPLA7, FRAT2, COLEC12, TGM4, ITPRID2, NKX6-2, CUEDC2, IL17C, SEMA4B, KRTAP3-3, NLRP1, MUC5AC, LCNL1, INPP5E, CA5A, PRODH, PCDHB7, SOX1, IFITM10, EEF1A2, PLA2G15, ZNF616, DNAH7, CHAMP1, GPR101, CERK, BTBD6, TRIM71, NKX1-1, SLC47A1, PPP1R37, GRID2IP, NACC2, RPL3L, CASP7, EHMT1, MAF, KRT73, NINJ1, DRG2, TEF, FBXO34, SF3A2, SPC24, NKX6-3, NOG, CIMAP1D, SELENOH, ZNF264, C1orf122, ERN2, NOS1, GTPBP6, FSTL3, ASMTL, DRC3, UTY, ISYNA1, AMPD2, KLK9, NEU4, FAM168B, CDRT4, MAPK7, PCDHB2, GMEB1, OS9, POMK, NPDC1, ZNF530, DOCK6, DEFB132, TFCP2, ZNF548, RNGTT, TSPAN19, UBE2S, SPATA16, SLC6A9, TMEM50B, MNT, LPIN2, LY86, BPTF, HMCN1, CLN3, G6PC1, LGALS3BP, PAXX, HFE, NTN1, IRS2, MUC3A, ZSWIM7, ZG16B, NPBWR2, IRF2BP2, UBQLN2, PKD1L2, APLNR, DEFB107A, MARS2, RHOXF2, SFPQ, RNF126, SRMS, IFITM3, CDKN1C, VASP
Column: 12864_2017_4009_MOESM1_ESM.xlsx-Sheet1-Gene
Caption: shotgun contigs databases was searched by discontiguous Megablast using default settings (word size = **1**)  Porcine genes missing in Ensembl build 10.2 of the porcine genome. Gene names and evidence/source for RNA sequence of genes that are missing from Ensembl build 10.2. (XLSX 112 kb)

Paper: PMC5568366
